Paper: PMC12323661
Gene lists read by software from the paper's tables and supplementary files (Rummagene). Names were converted to human gene symbols, whatever the organism studied; row order is not kept.

Column: spectrum.00281-25-s0001.docx-1-Table_S2_Detailed_immunophenotype_of_patients_with_IEI_11
Genes (6): CYBB DOCK8 ELANE IL2RG NFKBIA RAG1
